Paper: PMC12141896
Source: Rummagene, which extracts columns of genes from supplementary tables. Genes are given as human symbols even where the study used another organism, and not in the table's order.

Column: BLOODA_ADV-2024-015016-mmc1.pdf-0-Antigen
Genes (5): CD33, CD8A, PTPRC, CD4, CD14

Column: BLOODA_ADV-2024-015016-mmc1.pdf-2-Antigen
Genes (9): FAS, CD19, TNFRSF9, CD69, CD4, CD8A, CD28, PTPRC, CD33
